Paper: PMC3289600
Source: Rummagene, which extracts columns of genes from supplementary tables. Genes are given as human symbols even where the study used another organism, and not in the table's order.

Column: pbio.1001268.s007.pdf-0-Unnamed_9
Caption: (Figure 6A and 6B), an induction which also occurs with a DNA-damaging agent, Adr (**Figure S7A**)  p53 transcriptionally regulates miRNAs in hESCs. (A) miRNA-TaqMan assay. WA09 cells cultured under self-renewing conditions (control) or treated with Adr were lysed to prepare RNA, TaqMan qRT-PCR assay was performed with probes specific for human miR-34a and miR-145 and were normalized to RNU6B. (B) ChIP. Chromatin was immunoprecipitated using p53 antibody from WA09 cells treated with Adr. p53 binding was analyzed by qRT-PCR on miR-34a and miR-145 promoters using primers encompassing p53REs. Primers amplifying nonspecific promoter regions were used as negative control. (C) Knockdown efficiency of miRNAs. hESCs transfected with anti-miRNA specific to miR-34a and miR-145 were harvested to analyze miRNA levels by TaqMan assay in (A). (D) Cell cycle analysis. hESCs transfected with either anti-miR-NS (control) or anti-miR-145 oligonucleotides and treated with RA were stained with PI and subjected to flow cytometry analysis. (E) List of targets of miR-34a and miR-145 that are significant to p53 and hESC biology identified by TargetScan, PicTar, miRanda, and miRBase browsers (asterisks indicate validated targets).(PDF)  Click here for additional data file
Genes (8): BCL2 CDK6 CHD1 KLF4 NOTCH1 NOTCH2 SMAD4 SOX4
